Source: Rummagene, which extracts columns of genes from supplementary tables. Genes are given as human symbols even where the study used another organism, and not in the table's order.

Genes (971): A2M, AARS1, ABAT, ABCB1, ABCB6, ABCF1, ABCF2, ACAA2, ACADVL, ACLY, ACSL3, ACSL4, ACTB, ACTG1, ACTN1, ACTN4, ACTR1B, ACTR3, ACY1, ADAR, ADH5, ADRM1, AFP, AGL, AGMAT, AGT, AGTRAP, AHCYL1, AHSA1, AHSG, AIG1, AIMP1, AJUBA, AK2, AK4, AKAP8L, AKR1C2, ALDH18A1, ALDH1A1, ALDH1B1, ALDH4A1, ALDH7A1, ALDOA, AMBP, ANKRD17, ANPEP, ANXA11, ANXA4, ANXA5, ANXA6, ANXA7, AP2B1, AP2M1, API5, APLP2, APMAP, APOA1, APOA5, APOB, APOE, AQP11, ARCN1, ARF1, ARF3, ARF4, ARFIP1, ARL8B, ARLN, ARMC6, ARPC2, ARPC3, ASAH1, ASNS, ATAD3A, ATG101, ATIC, ATOX1, ATP1A1, ATP2A2, ATP5F1A, ATP5F1B, ATP5ME, ATP5MJ, ATP5MK, ATP5PD, ATP5PO, ATP6AP1, ATP6V1C1, ATXN2L, B4GALT1, B4GAT1, BAG6, BAIAP2, BAX, BCAP31, BCAR1, BCAS2, BCCIP, BKGD, BLVRB, BOLA2, BOP1, BPNT1, BPNT2, BRAT1, BRD2, BRIX1, BSG, BTF3, BUB3, BYSL, BZW1, C1GALT1C1, C3, C4B, C4BPA, C6orf89, CACYBP, CAD, CAND1, CANX, CAP1, CAP2, CAPNS1, CAPRIN1, CAVIN2, CCAR2, CCDC47, CCDC6, CCN2, CCNA2, CCND1, CCT2, CCT3, CCT4, CCT5, CCT6A, CCT7, CCT8, CD151, CD7, CD74, CD99, CDC123, CDC42EP1, CDIPT, CDKN1B, CERS2, CERS4, CES1, CES2, CFAP298, CHKA, CISD2, CKAP5, CKB, CKS1B, CKS2, CLIC1, CLN5, CLPP, CLTC, CLU, CMPK1, CNN2, CNOT1, CNPY2, COPA, COPB1, COPE, COPS2, COQ8A, COX4I1, COX5A, COX6C, COX7A2L, CPD, CPE, CPLX2, CPNE3, CPPED1, CPVL, CREB3L2, CS, CSDE1, CSE1L, CSNK2A2, CSNK2B, CTBP1, CTNNA1, CTNNB1, CTSB, CTSD, CTSL, CUL2, CXorf38, CYBC1, CYP27A1, CZIB, DAD1, DARS1, DAZAP1, DBI, DBNL, DCAF13, DCDC2, DCXR, DDAH2, DDB1, DDX1, DDX17, DDX18, DDX39B, DDX5, DDX53, DDX6, DEK, DENR, DHCR24, DHRS2, DHX15, DHX30, DHX9, DLAT, DLC1, DLD, DLGAP4, DLST, DNAJB11, DNAJC2, DNAJC7, DNM1L, DNPEP, DNPH1, DPM1, DPYSL2, DRG1, DSP, DSTN, DTL, DUT, DYDC2, DYNC1H1, DYNC1I2, EBP, ECH1, ECHDC1, ECHS1, ECI2, EEF1B2, EEF1G, EEF2, EIF2S1, EIF2S2, EIF3A, EIF3E, EIF3F, EIF3G, EIF3H, EIF3I, EIF3M, EIF4A1, EIF4A2, EIF4A3, EIF4G1, EIF4G2, EIF5, EIF5B, ELAC2, ELAVL1, ELOC, ELOVL5, EMC1, EMC7, EMC8, EML4, ENO1, EPHA2, EPHB4, EPHX1, EPRS1, ERH, ERLIN1, ERMP1, ERO1A, ERP29, ERP44, ETFB, EWSR1, EXOC8, EZR, FABP1, FABP5, FADD, FARP1, FASN, FBL, FBXO30, FCHSD2, FDFT1, FDPS, FDX1, FDXR, FEN1, FERMT2, FEZ2, FGA, FGB, FGG, FKBP10, FKBP1A, FKBP4, FLNA, FLNB, FN1, FN3K, FNDC3A, FNDC3B, FSCN1, FTH1, FTL, FUBP1, FUCA2, FUS, G3BP1, G3BP2, G6PD, GABPB1, GADD45GIP1, GALE, GALNT1, GANAB, GAPDH, GART, GATAD2A, GCN1, GET4, GFM1, GGA2, GGH, GHITM, GIGYF2, GINS3, GLA, GLDC, GLG1, GLO1, GLOD4, GLRX2, GLS, GLUD1, GMDS, GNB1, GOLPH3, GOLT1A, GOT1, GOT2, GPC3, GPI, GPT2, GPX4, GRWD1, GSPT1, GSR, GSS, GSTK1, GSTO1, GTF2B, GTF2F2, GTF3C3, H1-0, H4C1, HADH, HADHA, HADHB, HAGH, HAT1, HCCS, HDAC1, HDAC2, HDLBP, HECTD1, HELLS, HES1, HGD, HGS, HINT1, HK2, HLA-A, HM13, HMGB2, HMGCS1, HNF4A, HNRNPA0, HNRNPA2B1, HNRNPA3, HNRNPC, HNRNPD, HNRNPF, HNRNPH1, HNRNPH2, HNRNPK, HNRNPL, HNRNPM, HNRNPU, HNRNPUL2, HPD, HSDL2, HSP90AA1, HSP90AB1, HSP90B1, HSPA13, HSPA5, HSPA8, HSPA9, HSPD1, HSPE1, HSPH1, HYOU1, IARS2, IBTK, IDH1, IDH2, IDH3A, IFI30, IGF2BP1, IGF2BP3, IGF2R, ILF2, ILF3, ILK, IMPDH2, IPO4, IPO5, IPO7, IPO9, ISCU, ISG15, IST1, ISYNA1, ITIH2, ITM2B, KARS1, KDM1A, KHSRP, KIF22, KIF2C, KLB, KPNA2, KPNB1, KRT18, LACTB2, LAMTOR2, LANCL1, LAP3, LAPTM4A, LARP4, LDHA, LGALS1, LIMS1, LIPA, LMAN1, LONP1, LRP1, LRPPRC, LSM2, LSM4, LSM8, LUC7L, LUC7L2, LYAR, LYPLA2, LYZ, M6PR, MALSU1, MAN1A1, MAPK1, MAPRE1, MAT2A, MATR3, MCL1, MCM2, MCM3, MCM4, MCM6, MCM7, MCTS1, MDH2, MED15, METAP1, MGME1, MID1IP1, MIF, MLF2, MMP15, MMS19, MNAT1, MOV10, MPST, MRFAP1, MRPL14, MRPL37, MRPL4, MRPS2, MRPS27, MRPS34, MRPS6, MSMO1, MT-CO2, MT-ND1, MTHFD1, MTHFD1L, MTREX, MTTP, MVK, MYADM, MYBBP1A, MYH9, MYL6, MYO1B, N4BP1, NAA50, NACA, NANS, NAP1L1, NAPA, NARS1, NASP, NCBP1, NCOA4, NDRG1, NDUFA9, NDUFB1, NDUFB3, NDUFB6, NDUFS1, NDUFS2, NDUFV2, NFS1, NHERF1, NID1, NIFK, NONO, NOSIP, NPAT, NPC2, NPEPPS, NPLOC4, NPM1, NPM3, NQO1, NSA2, NSF, NT5DC2, NUCB2, NUDC, NUP155, NUP93, NUTF2, OGDH, OLA1, OPLAH, ORMDL2, OSTC, OTUB1, OXA1L, P4HB, PA2G4, PABPC1, PACSIN2, PAH, PAICS, PARD3, PARP1, PC, PCBP1, PCBP2, PCM1, PCMT1, PCNA, PDCD5, PDHA1, PDIA3, PDIA4, PDLIM1, PDLIM5, PEBP1, PEG10, PEG3, PEPD, PFAS, PFDN2, PGAM1, PGD, PGK1, PGM1, PGM3, PGRMC1, PHB2, PHC3, PHGDH, PHLDA1, PIN4, PKM, PLEKHB2, PLIN2, PLOD1, PLOD2, PLOD3, PLS3, PNPO, PNPT1, POFUT1, POLDIP3, POLR2A, POLR2I, POLR2L, POLRMT, POR, PPA1, PPIA, PPIB, PPIF, PPIH, PPIL1, PPIL3, PPM1G, PPP2R1A, PPP2R3C, PPP4C, PPP4R2, PRCP, PRDX1, PRDX3, PRDX5, PRDX6, PRKAR1A, PRKAR2A, PRKCQ, PRKDC, PRMT1, PRMT5, PRPF19, PRPF6, PRPF8, PSAP, PSAT1, PSMA1, PSMA2, PSMA3, PSMA4, PSMA5, PSMA6, PSMA7, PSMB1, PSMB2, PSMB3, PSMB5, PSMC3, PSMC5, PSMC6, PSMD1, PSMD10, PSMD11, PSMD12, PSMD13, PSMD7, PSME1, PSME2, PSME3, PTBP3, PTK7, PTPN1, PTPRF, PTPRK, PUF60, PWP2, PYCR1, PYGL, QDPR, QPRT, QSOX2, R3HDM2, RAB14, RAB18, RAB1A, RAB1B, RAB21, RAB6A, RACK1, RAD21, RAD23B, RALGAPA1, RANGAP1, RARS1, RBBP4, RBBP9, RBM14, RBM15, RBM26, RBM3, RBM5, RBP4, RCC1, RCL1, RCN2, REEP5, RELN, RFT1, RHOA, RHOB, RNASEH2B, RNASET2, RNF114, RNF138, RNF181, RNF25, RNF7, RNH1, RPA2, RPL10, RPL10A, RPL11, RPL13, RPL19, RPL22, RPL3, RPL30, RPL32, RPL36, RPL4, RPL5, RPL7, RPL7A, RPL9, RPLP0, RPN1, RPN2, RPRD2, RPS12, RPS14, RPS15A, RPS18, RPS19, RPS24, RPS27A, RPS28, RPS29, RPS3, RPS3A, RPS5, RPS6KA3, RPS7, RPSA, RRBP1, RRM1, RRM2, RRP12, RSL1D1, RTCB, RTRAF, SAA4, SAE1, SAR1A, SAR1B, SCAF8, SCARB1, SCYL1, SCYL2, SDCBP, SDF4, SDHA, SDHAF2, SEC11A, SEC13, SEC23A, SEC23IP, SEC31A, SEC61B, SEL1L, SELENOI, SEMA7A, SERBP1, SERPINA1, SERPINA3, SERPINA5, SERPINA7, SERPINE1, SERPINF1, SERPINF2, SERPINH1, SF3A1, SF3A3, SF3B1, SF3B6, SGTA, SHMT2, SIGMAR1, SKIC8, SLC1A5, SLC25A1, SLC25A3, SLC25A6, SLC2A3, SLC7A5, SMAD2, SMARCA1, SMARCA5, SMARCC1, SMC2, SMC3, SND1, SNRPD2, SNRPD3, SNRPE, SNU13, SNX3, SNX5, SNX6, SORT1, SPATS2L, SPCS1, SPCS2, SPCS3, SPRY4, SPTAN1, SPTBN1, SPTLC1, SQLE, SQSTM1, SRA1, SRP14, SRP54, SRP68, SRP9, SRPRA, SRRT, SSB, SSR4, SSRP1, STARD7, STAU1, STIP1, STK4, STT3A, STUB1, SUB1, SUCLG2, SULT1A1, SULT2A1, SUN2, SUPT6H, SURF4, SYNCRIP, SYNGR2, TAGLN, TALDO1, TARDBP, TAX1BP1, TCAF1, TCEA3, TCP1, TECR, TESC, TEX264, TF, TFPI, THEM6, THUMPD1, TIMM13, TIMP3, TKFC, TKT, TLN1, TM9SF1, TMED1, TMED10, TMED2, TMEM214, TMEM258, TNFAIP3, TNFRSF10B, TOP1, TOP2A, TOR1AIP2, TPI1, TPM3, TPT1, TRAP1, TRIM24, TRIM26, TRIM28, TRIP4, TRMT10C, TRPC4AP, TSNAX, TSPYL1, TTC1, TUBA1C, TUBB, TUBB3, TUFM, TUFT1, TXN, TXNDC12, TXNIP, TXNL1, TXNRD1, TYMS, U2AF1, U2AF2, U2SURP, UBA1, UBA2, UBAC2, UBALD1, UBALD2, UBL5, UBR7, UBTF, UBXN7, UCHL3, UGDH, UGGT1, UGT2B7, UMPS, UPF1, UQCRC1, UQCRC2, UQCRQ, USO1, USP5, USP7, VAPA, VARS1, VAT1, VCL, VCP, VDAC1, VDAC2, VDAC3, VIL1, VPS28, VPS35, VPS53, VSNL1, VTA1, VTN, WDR1, WDR36, WDR87, WTAP, XPO1, XPO5, XRCC5, XRCC6, XRN2, YARS1, YBX1, YIPF3, YWHAE, YWHAQ, ZFAND3, ZFAND5, ZFAND6, ZMYND8, ZNF217, ZNF622, ZNF706, ZPR1, ZRANB2
Column: mmc6.xlsx-Original_Data-Unnamed_1
Caption: Table S5Nascent proteomics analysis of 4EBP2-KD HepG2 cells

Genes (50): ACAA2, ACADVL, ACLY, ACSL3, ACSL4, ADH5, AFP, AIG1, AIMP1, ASAH1, BSG, C3, CES1, CES2, CPPED1, DCXR, ELOVL5, EPHX1, EPRS1, ETFB, FABP1, FABP5, FASN, G6PD, GALE, GANAB, GOT1, GOT2, GPI, GPX4, HADH, HADHA, HADHB, HAT1, HK2, ISYNA1, LIPA, LYPLA2, PC, PGM1, PKM, PLOD3, PRDX6, PRKCQ, SEC23A, SLC25A1, SLC25A6, SLC2A3, SORT1, TECR
Column: mmc6.xlsx-Significant_Changes-Table_S5_Nascent_proteomics_analysis_of_4EBP2-KD_HepG2_cells_Glucose_and_fatty_acid_metabolism_related_proteins
Caption: Table S5Nascent proteomics analysis of 4EBP2-KD HepG2 cells

Genes (1831): A2M, AAMP, AAR2, AARS1, ABCC2, ABCF1, ABCF2, ABHD14B, ABLIM1, ABRACL, ABT1, ACAA1, ACAA2, ACADVL, ACAT1, ACAT2, ACLY, ACO2, ACOT7, ACOX1, ACP1, ACSL1, ACSL3, ACSL4, ACSL5, ACSS3, ACTB, ACTG1, ACTL6A, ACTN1, ACTN4, ACTR1A, ACTR2, ACY1, ADAM10, ADD1, ADH5, ADK, ADNP, ADPGK, ADRM1, ADSS2, AFDN, AFP, AGA, AGFG1, AGMAT, AHCY, AHCYL1, AHNAK, AHSA1, AHSG, AIG1, AIMP1, AIMP2, AIP, AJUBA, AK2, AK3, AK4, AK6, AKAP8L, AKAP9, AKR1A1, AKR1B10, AKR1C2, AKR1C3, ALDH18A1, ALDH1A1, ALDH1B1, ALDH5A1, ALDH7A1, ALDH9A1, ALDOA, ALDOC, ALG1, AMD1, ANAPC11, ANAPC16, ANAPC7, ANKRD17, ANKRD39, ANPEP, ANXA11, ANXA4, ANXA5, ANXA6, ANXA7, ANXA9, AP1G1, AP1G2, AP2A1, AP2B1, AP3D1, API5, APLP2, APMAP, APOA1, APOB, APOE, APP, APRT, ARCN1, ARF1, ARF3, ARF4, ARF5, ARFGAP1, ARFGAP3, ARFGEF2, ARFIP1, ARGLU1, ARHGAP11A, ARHGAP12, ARHGAP17, ARHGAP18, ARID1A, ARID3A, ARL1, ARL5B, ARL6IP4, ARL6IP6, ARLN, ARMC6, ARPC2, ARPC3, ARPC5, ASGR1, ASNS, ASPH, ATAD1, ATAD2, ATAD3A, ATF2, ATG4B, ATIC, ATL2, ATOX1, ATP1A1, ATP2A2, ATP2B1, ATP5F1A, ATP5F1B, ATP5ME, ATP5MJ, ATP5MK, ATP5PB, ATP5PD, ATP5PO, ATP6AP1, ATP6V1A, ATP6V1F, ATP6V1G1, ATRAID, ATXN2L, ATXN3, AUP1, BABAM1, BACH1, BAG3, BAG4, BAG5, BAG6, BAIAP2, BANF1, BAX, BAZ2A, BCAM, BCAP31, BCAR1, BCAS2, BCCIP, BCKDK, BCL10, BCL7C, BCL9L, BCLAF1, BCOR, BIRC5, BKGD, BLVRB, BOD1L1, BOLA2, BOLA3, BOP1, BPHL, BPNT1, BPNT2, BRD2, BRD8, BSG, BTF3, BUB1, BUB1B, BUB3, BUD23, BYSL, C10orf88, C19orf53, C1QBP, C1orf122, C2, C3, C4B, C4BPA, C4BPB, C5orf15, CAB39, CACYBP, CALU, CAMK1, CAND1, CANX, CAP1, CAP2, CAPNS1, CAPRIN1, CAPZA1, CAPZB, CARHSP1, CARS1, CASP3, CASP4, CAST, CAT, CBFB, CBLL1, CBR1, CBX4, CBX5, CCAR1, CCDC25, CCDC32, CCDC47, CCDC6, CCN2, CCNA2, CCNB1, CCND1, CCT2, CCT3, CCT4, CCT5, CCT6A, CCT7, CCT8, CD151, CD7, CD74, CD99, CDC123, CDC20, CDC37, CDC42BPG, CDC42EP1, CDC42EP4, CDK1, CDK5RAP2, CDKN1A, CDR2, CEBPB, CELF1, CENPF, CENPV, CEP131, CEP170, CES1, CFAP298, CFAP97, CFI, CFL1, CGGBP1, CHAF1A, CHAMP1, CHCHD5, CHD4, CHD7, CHDH, CHEK1, CHERP, CHKA, CHMP4B, CHMP5, CHORDC1, CHTOP, CHURC1, CIAO1, CIAO2B, CIAPIN1, CISD1, CISD2, CKAP5, CKB, CKS1B, CKS2, CLIC1, CLIC4, CLNS1A, CLTC, CLU, CLUH, CMC1, CMPK1, CMTM7, CMTR1, CNBP, CNN2, CNN3, CNOT1, CNOT2, CNOT9, CNP, CNTRL, COA3, COA7, COG4, COL9A3, COMT, COPA, COPB1, COPB2, COPE, COPG1, COPS2, COPS3, COPS5, COPZ1, COQ8A, CORO1B, COX4I1, COX5A, COX5B, COX6C, CPD, CPE, CPNE1, CPNE3, CPPED1, CPSF6, CPSF7, CREB3L2, CRIM1, CRKL, CS, CSDE1, CSE1L, CSNK2A2, CSNK2B, CSRP1, CST3, CSTB, CSTF1, CSTF3, CTBP1, CTNNA1, CTNNB1, CTNNBIP1, CTNNBL1, CTR9, CTSA, CTSB, CTSD, CTSL, CTTN, CUL3, CUL5, CXADR, CYB5R3, CYP1A1, CYP20A1, CYP27A1, CYP51A1, CYREN, CZIB, DAD1, DAG1, DARS1, DAZAP1, DBI, DBN1, DBNL, DBR1, DCAF11, DCAF7, DCTD, DCTN1, DCTN2, DCTN6, DCXR, DDAH1, DDAH2, DDB1, DDX1, DDX17, DDX18, DDX23, DDX24, DDX27, DDX39A, DDX39B, DDX42, DDX46, DDX5, DDX52, DDX56, DDX6, DEK, DENR, DEPP1, DFFA, DHPS, DHRS2, DHX15, DHX30, DHX36, DHX9, DIDO1, DLAT, DLC1, DLD, DLGAP4, DLGAP5, DLK1, DNAH3, DNAJA1, DNAJA2, DNAJB1, DNAJB6, DNAJC15, DNAJC2, DNAJC3, DNAJC7, DNMT1, DNPEP, DNPH1, DOHH, DPF2, DPM1, DPP3, DPYSL2, DRAP1, DRG1, DRG2, DSG2, DSP, DSTN, DTL, DTYMK, DUSP1, DUSP14, DUSP3, DUT, DYNC1H1, DYNLL1, DYNLT1, EAPP, EBP, ECD, ECH1, ECHS1, ECI1, ECI2, ECPAS, EDC3, EDC4, EEF1B2, EEF1D, EEF1G, EEF2, EFTUD2, EIF1AD, EIF1AX, EIF2A, EIF2B1, EIF2S1, EIF2S2, EIF2S3, EIF3A, EIF3D, EIF3F, EIF3G, EIF3I, EIF3K, EIF3M, EIF4A1, EIF4A2, EIF4A3, EIF4EBP1, EIF4EBP2, EIF4ENIF1, EIF4G1, EIF4G2, EIF4H, EIF5, EIF5B, EIF6, ELAVL1, ELL2, ELOB, ELOC, ELOF1, ELOVL5, EMC2, EMC3, EML4, ENAH, ENO1, ENO3, ENOPH1, EPB41L2, EPHA2, EPHB4, EPN1, EPRS1, EPS15L1, EPS8L2, ERAL1, ERF, ERH, ERLIN2, ERP29, ERP44, ERRFI1, ESF1, ETFA, ETFB, EWSR1, EXOSC1, EXOSC2, EXT2, EZR, F2, FABP1, FABP5, FADD, FAF1, FAF2, FAM107B, FAM114A1, FAM120A, FAM169A, FAM171A1, FAM91A1, FARSB, FASN, FASTKD4, FAT1, FBL, FBLN1, FBXO11, FBXO22, FCHSD2, FDFT1, FDPS, FDX1, FDXR, FEN1, FERMT2, FEZ2, FGA, FGFR4, FGG, FH, FIP1L1, FKBP10, FKBP14, FKBP1A, FKBP3, FKBP4, FKBP5, FLNA, FLNB, FN1, FN3K, FN3KRP, FNBP1L, FNDC3A, FNDC3B, FOXA2, FOXO1, FOXQ1, FRAS1, FREM1, FSCN1, FTCD, FTO, FUBP1, FUBP3, FUS, FXR1, G3BP1, G3BP2, G6PD, GAA, GABPA, GABPB1, GADD45GIP1, GALE, GALNT1, GALNT2, GAMT, GANAB, GAPDH, GART, GAS2, GATAD2A, GATAD2B, GATD3, GCA, GCC2, GCSH, GDF15, GDI2, GEMIN7, GFM1, GFM2, GFPT1, GGA2, GGH, GHITM, GID8, GIGYF2, GIPC1, GLDC, GLG1, GLO1, GLOD4, GLRX3, GLS, GLUD1, GLUL, GMDS, GMNN, GMPPB, GMPS, GNB1, GNB2, GNL2, GNL3, GNPNAT1, GNS, GOLGA4, GOLGB1, GOLPH3, GOLT1B, GORASP1, GORASP2, GOSR2, GOT1, GOT2, GPC3, GPHN, GPI, GPT2, GPX4, GRB2, GRHPR, GRPEL1, GRSF1, GRWD1, GSKIP, GSN, GSPT1, GSR, GSTO1, GTF2B, GTF2F1, GTF2F2, GTF3C1, GTPBP4, GUK1, H1-0, H1-2, H1-4, H1-5, H3C1, H3C15, H4C1, HAAO, HACL2, HADH, HADHA, HADHB, HAGH, HARS1, HAX1, HBS1L, HDAC1, HDAC2, HDDC2, HDDC3, HDGF, HDLBP, HECTD1, HELLS, HERPUD1, HES1, HEXB, HEXIM1, HGS, HIBCH, HIGD1A, HIKESHI, HINT1, HK2, HLA-A, HM13, HMGB1, HMGB2, HMGB3, HMGCS1, HMMR, HMOX1, HNF4A, HNMT, HNRNPA0, HNRNPA1, HNRNPA2B1, HNRNPA3, HNRNPAB, HNRNPC, HNRNPD, HNRNPDL, HNRNPF, HNRNPH1, HNRNPH2, HNRNPH3, HNRNPK, HNRNPL, HNRNPM, HNRNPR, HNRNPU, HNRNPUL2, HOOK3, HPRT1, HSBP1, HSD17B11, HSD17B12, HSDL2, HSF1, HSP90AA1, HSP90AB1, HSP90B1, HSPA4, HSPA5, HSPA8, HSPA9, HSPD1, HSPE1, HSPH1, HYOU1, HYPK, IARS1, IARS2, ICAM1, ID1, IDE, IDH1, IDH2, IDH3A, IDI1, IER3, IFI30, IFRD1, IGF2BP1, IGF2BP2, IGF2BP3, IGF2R, IKBKG, IL1RN, ILF2, ILF3, ILK, IMMT, IMPDH2, INCENP, ING5, INSIG2, IPO4, IPO5, IPO7, IQGAP1, IQGAP2, IRF3, IRGQ, ISCU, ISG15, ISG20, ISOC2, IST1, ITGAV, ITGB1, ITIH2, ITM2B, ITM2C, ITPA, ITPR2, IWS1, JAG1, JUN, JUNB, KANK1, KANSL1, KARS1, KCMF1, KHDRBS1, KHSRP, KIAA1217, KIF11, KIF22, KIF23, KIF2C, KIF5B, KIFC1, KIN, KLC1, KLHDC2, KMT2A, KNOP1, KPNA2, KPNB1, KRI1, KRT18, KTN1, LACTB2, LAMA5, LAMB2, LAMTOR2, LAMTOR4, LAMTOR5, LAP3, LAPTM4A, LAPTM4B, LARP1, LARP4, LASP1, LDHA, LDLR, LEO1, LEPROTL1, LGALS1, LGR5, LIG1, LIPA, LMAN1, LMCD1, LMNA, LMNB1, LONP1, LONP2, LPP, LRP1, LRPPRC, LRRC42, LRRC47, LSM14A, LSM2, LSM4, LSM8, LTA4H, LTO1, LUC7L2, LUC7L3, LUZP1, LYAR, LYPLA2, LYZ, MACF1, MACROH2A2, MAD1L1, MAD2L1, MAGED4, MAGOH, MAK16, MAML2, MAP1B, MAP2K2, MAP2K3, MAP2K7, MAP4, MAP4K3, MAP4K4, MAPK1, MAPK14, MAPRE1, MARCKS, MAT2A, MATR3, MAX, MBNL3, MCCC2, MCM2, MCM3, MCM4, MCM5, MCM6, MCM7, MCRS1, MCTS1, MDH1, MDH2, MED15, MED19, MED4, MED6, MED8, MED9, METAP1, MGA, MGME1, MGMT, MICA, MID1IP1, MIEN1, MIF, MIPEP, MKI67, MLF2, MLLT1, MMS19, MNAT1, MOCS2, MORF4L1, MOV10, MPRIP, MPST, MRFAP1, MRM1, MRPL14, MRPL17, MRPL39, MRPL4, MRPL42, MRPL46, MRPL49, MRPS2, MRPS28, MRPS9, MRTO4, MSI2, MT-CO2, MTA1, MTA2, MTAP, MTCL2, MTHFD1L, MTNAP1, MTPN, MTREX, MTX2, MVK, MYADM, MYBBP1A, MYD88, MYH10, MYH9, MYL6, MYO18A, MYO1B, MYO1C, MZT1, N4BP1, NAA15, NAA50, NACA, NACC1, NAE1, NANP, NANS, NAP1L1, NAP1L4, NAPA, NASP, NAT10, NAT14, NCAPD2, NCK1, NCOA4, NCR3LG1, NDRG1, NDRG2, NDRG3, NDUFA10, NDUFA12, NDUFA9, NDUFAB1, NDUFAF3, NDUFAF4, NDUFB1, NDUFB3, NDUFB9, NDUFS1, NDUFS8, NDUFV2, NECTIN2, NEDD9, NELFA, NELFCD, NELFE, NES, NFKBIE, NHERF1, NHERF2, NIFK, NIP7, NIPSNAP1, NIT2, NMD3, NOB1, NOL6, NONO, NOP10, NOP16, NOP56, NOSIP, NPC2, NPLOC4, NPM1, NPM3, NQO1, NRBP1, NRF1, NSA2, NSL1, NSUN2, NT5DC1, NT5DC2, NUBP1, NUCB1, NUCB2, NUDC, NUDCD1, NUDT5, NUFIP2, NUMA1, NUMB, NUP155, NUP188, NUP50, NUP54, NUP62, NUP93, NUSAP1, NUTF2, OARD1, OAT, OBSL1, OCIAD1, OGA, OGFOD1, OLA1, OPLAH, OPTN, ORC6, ORMDL2, ORMDL3, OSTF1, OTUB1, OXSR1, P3H1, P4HA1, P4HB, PA2G4, PABPC1, PABPC4, PACSIN2, PACSIN3, PAFAH1B1, PAFAH1B2, PAFAH1B3, PAICS, PAIP1, PAIP2, PAPSS1, PARD3, PARD6B, PARK7, PARN, PARP1, PATZ1, PBDC1, PBK, PC, PCBP1, PCBP2, PCID2, PCK2, PCM1, PCMT1, PCNA, PCYOX1, PCYT1A, PCYT2, PDCD4, PDCD5, PDCD6IP, PDHA1, PDHB, PDIA3, PDIA4, PDLIM1, PDLIM5, PDRG1, PDXDC1, PEBP1, PEF1, PEG10, PEG3, PELO, PEPD, PES1, PEX19, PFDN2, PFKL, PFN2, PGD, PGK1, PGLS, PGM1, PGM3, PGP, PGRMC1, PHACTR4, PHB2, PHC2, PHGDH, PHLDA1, PHPT1, PHYH, PIH1D1, PIN1, PIN4, PIP4P1, PIR, PITPNB, PKM, PKP4, PLEKHB2, PLIN2, PLIN3, PLOD1, PLOD2, PLOD3, PLRG1, PLS3, PMF1, PMM2, PMPCA, PNPO, PNPT1, POFUT1, POLDIP3, POLR1A, POLR2A, POLR2D, POLR2E, POLR2G, POLR2I, POLR2K, POLR2L, POLR3D, POLR3F, POLR3K, POMP, POR, PPA1, PPHLN1, PPIA, PPIB, PPID, PPIF, PPIG, PPIH, PPIL1, PPIL4, PPM1A, PPM1G, PPP1R10, PPP1R11, PPP1R7, PPP2R1A, PPP2R1B, PPP4C, PPP4R2, PPP6C, PRC1, PRDX1, PRDX3, PRDX5, PRDX6, PREP, PRKAA1, PRKAR1A, PRKAR2A, PRKCQ, PRKCSH, PRKDC, PRKRA, PRMT1, PRMT2IP, PRMT5, PRNP, PROX1, PRPF19, PRPF6, PRPF8, PRRC1, PRRC2C, PSAP, PSAT1, PSIP1, PSMA1, PSMA3, PSMA4, PSMA5, PSMA6, PSMA7, PSMB1, PSMB2, PSMB3, PSMB4, PSMB5, PSMB7, PSMC1, PSMC2, PSMC3, PSMC4, PSMC5, PSMC6, PSMD1, PSMD10, PSMD11, PSMD12, PSMD13, PSMD6, PSMD7, PSMD9, PSME1, PSME2, PSME3, PSMF1, PSMG2, PSMG4, PSPC1, PSPH, PTBP3, PTCD3, PTGES3, PTK7, PTMA, PTP4A1, PTPN1, PTPN11, PTPN12, PTPN23, PTPRF, PTPRK, PTRH2, PTRHD1, PUF60, PUM1, PUM2, PUS1, PYCR1, PYCR2, QDPR, QKI, QPRT, QSOX2, QTRT1, R3HDM2, RAB11FIP3, RAB14, RAB18, RAB1A, RAB1B, RAB21, RAB35, RAB4A, RAB6A, RAC1, RACK1, RAD21, RAD23B, RAE1, RALY, RANBP1, RANBP2, RANBP3, RANGAP1, RARS1, RAVER1, RBBP4, RBBP7, RBBP9, RBM12, RBM14, RBM26, RBM28, RBM3, RBM38, RBM39, RBM4, RBM46, RBM5, RBM8A, RCC1, RCC2, RCHY1, RCL1, RCN1, RCN2, REEP5, RELN, RERE, RETSAT, RFC1, RFFL, RFX7, RHOA, RHOB, RMDN3, RNASEH1, RNASEH2A, RNASET2, RNF114, RNF181, RNF214, RNF25, RNF7, RNH1, RNPS1, ROMO1, RPA1, RPA2, RPL10, RPL10A, RPL11, RPL13, RPL14, RPL17, RPL18A, RPL19, RPL22, RPL23, RPL24, RPL27, RPL3, RPL30, RPL32, RPL36, RPL37A, RPL4, RPL5, RPL7, RPL7A, RPL9, RPLP0, RPN2, RPRD1B, RPRD2, RPS12, RPS14, RPS15A, RPS16, RPS17, RPS18, RPS19, RPS2, RPS21, RPS24, RPS27A, RPS28, RPS29, RPS3, RPS3A, RPS4X, RPS5, RPS6, RPS6KA3, RPS7, RPSA, RRBP1, RREB1, RRM1, RRM2, RRN3, RRP12, RRP36, RRS1, RSF1, RSL1D1, RTCB, RTF2, RTKN, RTRAF, RUFY1, RUVBL1, RUVBL2, S100A1, S100A11, S100P, SAA4, SAAL1, SAE1, SAFB, SAFB2, SAP130, SAP18, SAR1A, SAR1B, SASH1, SCAF4, SCAF8, SCARB1, SCP2, SCRN1, SCYL1, SDCBP, SDE2, SDF2, SDF4, SDHA, SDHB, SEC11A, SEC13, SEC22B, SEC23A, SEC23B, SEC24A, SEC24B, SEC31A, SEC61A1, SEC61B, SEC61G, SEC63, SEL1L, SEMA3B, SEPHS1, SERBP1, SERF2, SERPINA1, SERPINA3, SERPINA5, SERPINA7, SERPINB1, SERPINE1, SERPINF2, SERPINH1, SESN2, SF1, SF3A1, SF3A2, SF3A3, SF3B1, SF3B2, SF3B3, SF3B4, SFN, SFPQ, SGTA, SH3BGRL3, SH3D19, SH3GL1, SHMT1, SHMT2, SINHCAF, SIRT2, SKIC8, SKP1, SLC16A3, SLC1A5, SLC25A1, SLC25A10, SLC25A13, SLC25A3, SLC25A5, SLC25A6, SLC2A1, SLC30A1, SLC31A1, SLC38A3, SLC39A14, SLC4A1AP, SLC7A2, SLC7A5, SLFN14, SLTM, SMARCA1, SMARCA4, SMARCC1, SMARCD2, SMARCE1, SMC1A, SMC3, SMN1, SMNDC1, SMPD4, SND1, SNRNP200, SNRPB, SNRPC, SNRPD2, SNRPD3, SNRPE, SNRPF, SNU13, SNX1, SNX12, SNX2, SNX3, SNX5, SNX6, SON, SORBS1, SORBS3, SORD, SORL1, SP100, SPAG5, SPAG7, SPATS2L, SPC25, SPCS1, SPCS2, SPCS3, SPR, SPRY4, SPTAN1, SPTBN1, SPTLC1, SQLE, SQSTM1, SRA1, SREBF2, SRP14, SRP54, SRP68, SRP9, SRPRA, SRRM2, SRRT, SRSF1, SRSF2, SRSF7, SRSF9, SSB, SSR4, SSU72, STAM, STAM2, STARD10, STARD4, STARD7, STAT1, STAT3, STAU1, STC2, STEEP1, STIM1, STIP1, STOM, STRAP, STT3A, STT3B, STUB1, STX10, STXBP6, SUB1, SUCLG1, SUCLG2, SUGT1, SULT1A1, SULT2A1, SUMF2, SUMO1, SUN1, SUN2, SUPT16H, SUPT5H, SUPT6H, SURF4, SYNCRIP, SYNGR2, TACC3, TAF1, TAF15, TAGLN, TALDO1, TARDBP, TARS1, TAX1BP1, TBC1D4, TBC1D5, TBCA, TBCB, TBP, TCAF1, TCEA1, TCEA3, TCERG1, TCOF1, TCP1, TECR, TENT4B, TES, TESC, TF, TFAM, TFAP4, TFB2M, TFPI, TFRC, TGFBR2, TGFBR3, TGIF1, THAP9, THOC3, THRAP3, THUMPD1, TIA1, TIAL1, TIGAR, TIMCC, TIMM10, TIMM13, TIMM17A, TJAP1, TJP1, TJP2, TK1, TKFC, TKT, TLN1, TM9SF1, TMED10, TMED2, TMED9, TMEM127, TMEM132A, TMEM181, TMEM214, TMEM248, TMEM258, TMEM263, TMEM59, TMOD3, TMPO, TMSB10, TMT1B, TNFAIP3, TNFAIP8, TNPO1, TNS3, TOM1, TOMM22, TOMM34, TOMM40, TOMM70, TOP1, TOP2A, TOR1AIP2, TOX3, TP53, TPI1, TPM3, TPR, TPRG1L, TPRKB, TPT1, TPX2, TRA2B, TRAP1, TRAPPC3, TRAPPC4, TRIAP1, TRIM24, TRIM27, TRIM28, TRIM33, TRMT10C, TRPC4AP, TSKU, TSLIG3B, TSNAX, TSPAN9, TSR2, TSSC4, TTC1, TTC17, TTC27, TUBA1C, TUBB, TUBB3, TUBG1, TUFM, TUFT1, TXLNA, TXLNG, TXN, TXNDC12, TXNDC5, TXNL1, TXNL4A, TXNRD1, TYMS, TYSND1, U2AF1, U2AF2, UBA1, UBA2, UBA6, UBAC2, UBALD1, UBAP2L, UBASH3B, UBE2C, UBE2G2, UBE2I, UBE2K, UBE2N, UBE2O, UBE2S, UBE2Z, UBL5, UBQLN1, UBR7, UBTF, UBXN7, UCHL3, UCHL5, UFD1, UGDH, UGGT1, UGP2, UGT2A3, UPF1, UQCC2, UQCRC1, UQCRC2, USO1, USP11, USP14, USP36, USP5, USP7, UTP6, UTRN, UXS1, VAMP8, VAPA, VAPB, VARS1, VARS2, VASP, VAT1, VBP1, VCL, VCP, VDAC1, VDAC2, VDAC3, VIL1, VLDLR, VMP1, VPS28, VPS35, VSNL1, VTA1, VTI1B, VTN, WARS1, WASL, WBP2, WDR1, WDR12, WDR18, WDR33, WDR43, WDR70, WDR87, WIPF2, WTAP, XPA, XPC, XPO1, XPO5, XRCC5, XRCC6, XRN2, XTBD1, YAP1, YARS1, YBX1, YJU2, YKT6, YLPM1, YRDC, YTHDF3, YWHAE, YWHAG, YWHAH, YWHAQ, YWHAZ, ZC3H14, ZC3H15, ZC3H4, ZC3H7B, ZC3HAV1L, ZCCHC8, ZFAND2A, ZFAND3, ZFAND5, ZFAND6, ZFP36L1, ZFP36L2, ZFR, ZMAT2, ZMIZ1, ZMYND8, ZNF207, ZNF217, ZNF512B, ZNF622, ZNF629, ZNF689, ZNF787, ZNRD2, ZNRF1, ZPR1, ZYX
Column: mmc5.xlsx-Original_Data-Unnamed_2
Caption: Table S4AHA labeling nascent proteomics in HepG2 cells after PA stimulation

Paper: PMC10641227 (part 1 of 2)
